Paper: PMC6962149
Source: Rummagene, which extracts columns of genes from supplementary tables. Genes are given as human symbols even where the study used another organism, and not in the table's order.

Column: 41598_2019_56826_MOESM4_ESM.xlsx--Supplementary_Table_5_The_epithelial_and_stromal_PDACS_classifier_genes
Caption: PDXs versus non-mesenchymal (secretory, epithelial, and compound pancreatic grouped; workflow shown in Supplementary Fig. **5**)  Supplementary Table 5
Genes (138): ADAM28 AGR2 AK9 ANKMY1 ANKRD22 ANO9 AOC1 APOO ARPC5 B4GALNT3 BTG3 BTN2A1 C20orf96 C3orf62 CALCOCO2 CCNB1IP1 CD46 CD59 CDK3 CDKL5 CFAP44 CFTR CHRNA5 CLDN23 CREB3L4 CYB5D1 DNAJC22 DNASE1 DRC9 EXPH5 FAM209A FBXO16 FOXL1 FSCN3 FUT2 GOLGA7B HENMT1 HKDC1 HMGN2 HMGN4 HNF4G HSBP1L1 IYD L3MBTL1 LRR1 LRRD1 LRTOMT MANEAL MELTF MISP MMP7 MOK MST1 MT-ATP6 MT-CO2 MT-CO3 MT-ND3 MT-ND4L MT-ND5 MUC20 MUC3A MYO15B MZF1 NAALADL2 NECAB3 NEK11 NSMCE3 PABPC1L PBLD PCNX2 PHF11 PHLDA2 PLCH1 PLCXD1 PLEK2 PLP2 PM20D2 PNMA1 PPARA PPP1R26 PPP1R42 PTK6 RAB17 REC8 RHPN1 RNASET2 RNF138 RNF207 RPL36 RPP25 RTL10 SACK1E SAMD12 SARM1 SARNP SERPINA1 SGPP2 SHH SLC16A5 SLC24A1 SLC27A2 SLC44A4 SLC6A14 SMIM22 SPAG16 SPATA20 SPATA33 SPDYA STPG1 STYXL1 TFB2M TFF3 TIMM23 TIMM23B TMC5 TMEM102 TMEM54 TMEM92 TMPRSS3 TMPRSS4 TMSB10 TOP6BL TRANK1 TREX2 TRIM15 TRIM31 TRIM5 TRIM66 TRIM69 TSTD1 UBXN10 WDR27 XRRA1 ZKSCAN2 ZNF23 ZNF473 ZNF641 ZSCAN30

Column: 41598_2019_56826_MOESM4_ESM.xlsx--Unnamed_3
Caption: PDXs versus non-mesenchymal (secretory, epithelial, and compound pancreatic grouped; workflow shown in Supplementary Fig. **5**)  Supplementary Table 5
Genes (105): ACKR1 ACTG2 ALX4 ANGPTL7 ARHGEF15 ART3 ATP1A2 ATP1B2 ATRNL1 BEND4 BMPER C1QTNF9 CACNA1G CASP12 CCDC166 CCM2L CD300LB CD300LG CDH13 CELA1 CLDN5 CLEC14A CLEC3B CLEC4D CNR2 COL23A1 COL6A6 CPLX2 CX3CR1 DES DIPK2B ECRG4 ECSCR EFR3B EIF3CL EMCN EMX2 FABP4 FAM110D FAM156A FAM167B FAM53A FLT3 FLT4 FOLR3 GALNT16 GJA4 GJA5 GPIHBP1 GPR4 GRIA3 H2AC19 HBB HIGD1B HOXD8 HP IFIT1B IRGM KANK4 KCNH1 LBP LTC4S LYVE1 MEFV MMP23B MRGPRE MYCT1 NACA2 NLRP10 NTN3 PCDH12 PCDH19 PENK PHOSPHO1 PIANP PLD4 PLPPR3 PLVAP PRND PRRG3 PTGER3 PTH1R RAMP2 RGS18 SCARA5 SELP SERF1A SLAMF9 SLX1B SMIM1 SMIM11 SMN2 SOX17 SOX18 STAC2 TBL1Y TEK TIE1 TMEM221 TMEM252 TMEM88 TNFRSF13B USHBP1 VEGFD ZNF560

Column: 41598_2019_56826_MOESM2_ESM.xlsx-Sheet1-Supplementary_Table_1_The_159-gene_PDACS_classifier
Caption: PDAC-only set with matching model systems. We selected tumor specimens from 230 retrospectively and **1**  Supplementary Table 1
Genes (159): A1BG ACSM5 ADAM12 ADAMTS12 ADAMTSL2 ALB ALG10 ANTXR1 APOBEC2 ARL4C AXL BGN BOC C16orf86 C1S C3 CA11 CACNA1D CCDC8 CCDC80 CCDC85B CCN4 CD276 CDH11 CDO1 CHRD CHST1 CNKSR2 COL12A1 COL1A1 COL1A2 COL3A1 COL5A1 COL5A2 COMP COMTD1 CPD CRMP1 CTHRC1 CYP2U1 DPP6 DZIP1 EFEMP2 ELN EPCIP EPHA3 ESCO2 EVC2 F11 F2R FGA FGFR1 FHL5 FIGN FJX1 FKTN FXYD2 G6PC2 GAMT GAS1 GAS2L3 GFPT1 GFPT2 GGT5 GHR GLIS2 GPC6 GPR160 GPRASP1 GYPC HEYL HSPA13 IGSF21 IL6ST INHBA ITGA11 ITGBL1 ITIH4 ITPRIP KCNE4 KIF26B LAMA2 LAMC3 LGR4 LOXL1 LRRC32 LRRN3 MAGEL2 MAGI2 MAP2 MMP14 MNX1 MXRA7 MXRA8 MYOZ3 NALCN NAP1L2 NAV3 NLGN3 OSBPL8 P4HA3 PAK3 PCSK2 PDE8B PDGFRB PIK3R1 PLSCR4 PODN PPFIBP1 PRDM1 PRELP PRRX1 PRSS23 PTP4A3 PXDN RAB31 RACGAP1 RARRES2 RASGRF2 RBP1 RBP7 RGS7BP RIMS2 RNF180 ROR1 RTL5 RUNX1T1 RUNX2 SAMD11 SCN4B SCN7A SERPINF1 SEZ6L SFRP2 SLC30A8 SLC35A3 SLC8A2 SMARCD3 SPARC SPOCK1 ST6GAL2 STON1 STRA6 SULF1 SVEP1 TCEA2 THBS2 THSD7B TIMP2 TIMP3 TLR4 TMEM119 TMPO TMTC3 TSHZ2 TTYH1 TUB ZNF281 ZNF483
